Paper: PMC2361589
Source: Rummagene, which extracts columns of genes from supplementary tables. Genes are given as human symbols even where the study used another organism, and not in the table's order.

Column: 93-6602699a.nxml--Unnamed_0
Caption: criterion for the selection of genes associated to chemosensitivity. This selection identified 122 and 7**4**  Genes associated with drug sensitivity selected by PathwayAssistARHGDIBBCCIPCCNCCCND3CD37CD4CDX2CKLFCORO1ADOCK2GAS7GNA15HDAC1IDH3AIL2RGIMPDH2INPP5DLCP1LCP2MAP4K1MCM5MYBMYCBP2NCF4NUDCPENKPPIHRAC2SLC25A5SLC7A5STAT5ATFR2TPBGWAS
Genes (34): ARHGDIB, BCCIP, CCNC, CCND3, CD37, CD4, CDX2, CKLF, CORO1A, DOCK2, GAS7, GNA15, HDAC1, IDH3A, IL2RG, IMPDH2, INPP5D, LCP1, LCP2, MAP4K1, MCM5, MYB, MYCBP2, NCF4, NUDC, PENK, PPIH, RAC2, SLC25A5, SLC7A5, STAT5A, TFR2, TPBG, WAS

Column: 93-6602699x1.xls-Blad1-Genes_related_to_general_resistance_R_0_70_for_at_least_20_drugs
Caption: Click here for additional data file
Genes (114): ABCB6, ABCC5, ADAM9, AGRN, AKAP12, APP, ATN1, BACE2, BAG3, BASP1, BCAR1, BCKDK, BMPR1A, CADM1, CASP3, CASP6, CAST, CBR1, CCL8, CD9, CFL2, CKAP4, CLTC, CORO1C, CREBBP, CRIP2, CTTN, DAG1, DDAH1, DEGS1, DVL3, ECT2, EPHA2, EPHB3, FAIM2, FAM3C, FARP1, FKBP9, FLOT1, FXYD1, GLRB, GPR161, HIF1A, ITGAV, ITPR3, ITSN1, JUN, KPNA2, LHFPL6, LRP4, LTBP1, MAFG, MAGEF1, MAP4K3, MAPK1, MAPK11, MDK, MNDA, MYL6, MYL6B, MYO10, MYO1B, NAB2, NBL1, NEFL, NFKBIE, NR2F6, P4HA2, PAWR, PCDHGC3, PDLIM7, PEA15, PKN3, PLPP2, PLS3, PLXNA3, PLXNB1, PLXNB2, POR, PPME1, PPP2CB, PRAME, PTK2, PTPN13, PTTG1IP, PXN, RAPGEF2, RASSF7, RB1, RDX, RIPK2, ROBO1, RRAGA, RTL8C, S100A10, SCHIP1, SDCBP, SERPINH1, SGCE, SLC11A2, SLC39A1, SMARCD1, SNAPC1, SPAG9, STAT1, TEAD4, THBS3, TPI1, TTF2, TUBB, TULP3, TWF1, VCAN, ZFAND5

Column: 93-6602699x2.xls-Blad1-Genes_related_to_general_sensitivity_R_-0_70_for_at_least_20_drugs
Caption: Click here for additional data file
Genes (71): ARHGDIB, ATP5IF1, BCCIP, BNIP2, CCNC, CCND3, CD37, CD4, CDX2, CKLF, CORO1A, COX17, COX5B, DOCK2, DUSP7, EBNA1BP2, EDC4, FBL, GAS7, GCAT, GMFG, GNA15, GNL2, HADH, HCLS1, HDAC1, HNRNPDL, IDH3A, IDH3B, IFRD2, IL2RG, IMPDH2, INPP5D, LCP1, LCP2, MAP4K1, MCM5, MTHFD2, MYB, MYCBP2, NCF4, NFYC, NOP56, NUDC, OSTF1, PENK, PHF2, POLD1, POLQ, PPIH, PPP1R8, PSD4, PTPN7, RAB18, RAC2, RPIA, S1PR4, SLC1A5, SLC25A5, SLC7A5, SNRNP40, SNUPN, STAT5A, SUCLG1, TEX264, TFR2, TIMM10, TMED3, TMEM147, TPBG, WAS
